Paper: PMC6340069
Gene lists read by software from the paper's tables and supplementary files (Rummagene). Names were converted to human gene symbols, whatever the organism studied; row order is not kept.

Column: fonc-08-00657.nxml--Gene
Caption: Table **3**  Associations between SNPs and NHL riskIL-10CYP1B1IL-1RNOGG1IL-4TNFPON1NAT2CYP2E1RAG1ERCC5NQO1BRCA1
Genes (13): IL1RN, TNF, NQO1, IL4, NAT2, CYP2E1, ERCC5, RAG1, IL10, PON1, BRCA1, OGG1, CYP1B1
